Paper: PMC2975451
Source: Rummagene, which extracts columns of genes from supplementary tables. Genes are given as human symbols even where the study used another organism, and not in the table's order.

Column: 1479-7364-4-4-263.nxml--Gene_symbol; 1479-7364-4-4-263.nxml--Gene
Caption: The exon-intron organisation of human KLF genes is not well conserved. For example, while KLF1**2**  Expression pattern, interacting co-factors, effect on gene expression and known functions of different KLFsKLF1KLF2KLF3KLF4KLF5KLF6KLF7KLF8KLF9KLF10KLF11KLF12KLF13KLF14KLF15KLF16KLF17
Genes (17): KLF1 KLF10 KLF11 KLF12 KLF13 KLF14 KLF15 KLF16 KLF17 KLF2 KLF3 KLF4 KLF5 KLF6 KLF7 KLF8 KLF9

Column: 1479-7364-4-4-263.pdf-0-KLF1
Genes (16): KLF10 KLF11 KLF12 KLF13 KLF14 KLF15 KLF16 KLF17 KLF2 KLF3 KLF4 KLF5 KLF6 KLF7 KLF8 KLF9
